Source: Rummagene, which extracts columns of genes from supplementary tables. Genes are given as human symbols even where the study used another organism, and not in the table's order.

Genes (27): CHSY3, RRM2, RPL37A, DGCR8, PRKACA, DBF4, RFX3, TBCE, RBM22, DOCK6, DNAJC10, CATIP, PHKG1, MTREX, SMARCD1, NUP88, SH2B1, DHX15, SLC11A2, PIF1, ATP5F1B, LRPAP1, NDUFS1, NDUFS8, MMUT, SFSWAP, RFC5
Column: 41598_2018_29400_MOESM2_ESM.xlsx-novel_genes-Unnamed_1
Caption: nucleotide polymorphism (SNP) rate of 1% and an indel frequency of 0.1% (Supplementary Table **S1**)  Dataset 1

Paper: PMC6057997
